Paper: PMC12606984
Gene lists read by software from the paper's tables and supplementary files (Rummagene). Names were converted to human gene symbols, whatever the organism studied; row order is not kept.

Column: 12916_2025_4455_MOESM1_ESM.docx-1-Gene
Genes (13): TBX20, TTN, MYL2, DES, ACTN2, TNNI3, FLNC, TNNT2, CASQ2, BAG3, TPM1, MYH7, ANKRD1
